Gene lists read by software from the paper's tables and supplementary files (Rummagene). Names were converted to human gene symbols, whatever the organism studied; row order is not kept.

Genes (7): PSMD1, RPS13, RPS15, RPS17, RPS18, RPS21, RPS24
Column: fnhum-17-1157673.nxml--No
Caption: Figure 6. A summary of patient demographics, performance, and preference can be found in **Table 2**  A summary of participant resultsS1S3S8S10S17S18S21S9S11S12S13S15S24

Paper: PMC10101326
